Gene lists read by software from the paper's tables and supplementary files (Rummagene). Names were converted to human gene symbols, whatever the organism studied; row order is not kept.

Genes (12): HLA-DRB1 HOXC4 HLA-DRB5 USP35 AHRR ERICH1 ZFYVE28 TNXB GNG7 HLA-DQB1 ATP11A DYDC2
Column: AN20758251-13-02-045.nxml--Gene
Caption: **Table 3**  Genes differentially methylated in MS in different populations of blood leukocytes according to the data of at least two independent studies and the biological functions of their protein products according to the UniProt [76] and NCBI Gene [77] databasesAHRRATP11ADYDC2ERICH1GNG7HLA-DQB1HLA-DRB1HLA-DRB5HOXC4TNXBUSP35ZFYVE28

Paper: PMC8327151
